Gene lists read by software from the paper's tables and supplementary files (Rummagene). Names were converted to human gene symbols, whatever the organism studied; row order is not kept.

Genes (5): MT-CYB, MT-ND1, MT-ND4, MT-ND5, MT-ND6
Column: 13018_2025_6382_MOESM2_ESM.docx-0-Gene

Paper: PMC12573823
